Paper: PMC11844024
Gene lists read by software from the paper's tables and supplementary files (Rummagene). Names were converted to human gene symbols, whatever the organism studied; row order is not kept.

Column: NIHMS2052741-supplement-2.xlsx-Table_1_TAILS-Gene
Genes (1063): AAAS, ABRAXAS1, ACTB, ACTL6A, ACTL6B, ACTR5, ACTR6, ACTR8, ADAR, AEBP2, AGO1, AGO2, AGO3, AGO4, AHCTF1, AICDA, AJUBA, AKAP8L, ALKBH1, ALKBH2, ALKBH3, ANAPC16, ANKRD2, ANP32B, ANP32E, APC, APOBEC1, APOBEC2, APOBEC3A, APOBEC3C, APOBEC3D, APOBEC3F, APOBEC3G, APOBEC3H, APTX, AR, ARID1A, ARID1B, ARID2, ARID3C, ARID4A, ARID4B, ASCC2, ASF1A, ASF1B, ASH2L, ASXL1, ASXL2, ASXL3, ASZ1, ATAD2, ATAD2B, ATF7IP, ATM, ATR, ATRX, AURKA, AURKB, AURKC, AUTS2, BABAM1, BACC1, BAHCC1, BAHD1, BANF1, BANP, BAP1, BAZ1A, BAZ1B, BAZ2A, BAZ2B, BBX, BCDIN3D, BCOR, BCORL1, BECN1, BEND3, BICRA, BICRAL, BIRC5, BLM, BMI1, BMP4, BOD1, BOD1L1, BOD1L2, BPTF, BRCA1, BRCC3, BRD1, BRD2, BRD3, BRD4, BRD7, BRD8, BRD9, BRMS1, BRMS1L, BRPF1, BRPF3, BUB1, BUB1B, BUB3, CARM1, CBX1, CBX2, CBX3, CBX4, CBX5, CBX6, CBX7, CBX8, CCNB1, CCNH, CCNT1, CDC20, CDC45, CDC73, CDCA5, CDCA8, CDK1, CDK7, CDK9, CDT1, CDYL, CECR2, CELF1, CENPA, CENPB, CENPC, CENPE, CENPF, CENPH, CENPI, CENPK, CENPL, CENPM, CENPN, CENPO, CENPP, CENPQ, CENPS, CENPT, CENPU, CENPV, CENPW, CENPX, CHAF1A, CHAF1B, CHAMP1, CHD1, CHD1L, CHD2, CHD3, CHD4, CHD5, CHD6, CHD7, CHD8, CHD9, CHEK1, CHRAC1, CHTOP, CIC, CITED1, CITED2, CKAP5, CLASP1, CLASP2, CLIP1, CLOCK, CLP1, CNOT1, CNOT12, CNOT6, CNOT7, CNOT8, COPRS, CREBBP, CREBZF, CSNK1A1, CSNK2A1, CTBP1, CTBP2, CTCF, CTCFL, CTNNB1, CTR9, CXXC1, DAXX, DCTN1, DCTN2, DCTN3, DCTN4, DCTN5, DCTN6, DDB1, DDB2, DDX21, DDX23, DDX39A, DDX5, DEK, DGCR8, DHX9, DICER1, DIRAS3, DMAP1, DND1, DNMT1, DNMT3A, DNMT3B, DNMT3L, DNTTIP1, DOT1L, DPF1, DPF2, DPF3, DPY30, DROSHA, DSCC1, DSN1, DTX3L, DYDC1, DYDC2, DYNC1I1, DYNC1LI1, DYNC1LI2, DYNLL1, DYNLT3, E2F6, EED, EGFR, EHMT1, EHMT2, EIF1, EIF4G1, EIF6, ELAVL1, ELK4, ELL, ELOF1, ELP3, ELP4, EMD, EME1, EMSY, EP300, EP400, EPC1, EPC2, EPOP, ERCC2, ERCC3, ERCC6, ERCC6L, ESCO1, ESCO2, ESR1, EXO1, EXOSC10, EZH1, EZH2, FAAP100, FAAP20, FAAP24, FAM111A, FANCA, FANCB, FANCC, FANCE, FANCF, FANCG, FANCL, FANCM, FBH1, FBL, FBXO28, FBXW11, FMR1, FOS, FXR1, GATAD2A, GATAD2B, GIGYF2, GLMN, GMNC, GNL3, GPATCH11, GPX1, GSK3A, GSK3B, GTF2H1, GTF2H3, GTF2H4, GTF2H5, H1-0, H1-1, H1-10, H1-2, H1-3, H1-4, H1-5, H1-6, H1-7, H1-8, H2AB1, H2AB2, H2AB3, H2AC1, H2AC11, H2AC12, H2AC14, H2AC15, H2AC16, H2AC17, H2AC20, H2AC21, H2AC25, H2AC4, H2AC6, H2AC7, H2AC8, H2AJ, H2AP, H2AX, H2AZ1, H2AZ2, H2BW1, H2BW2, H3-3A, H3-3B, H3-5, H3C1, H3C10, H3C11, H3C12, H3C2, H3C3, H3C4, H3C6, H3C7, H3C8, H4C1, H4C13, H4C16, H4C2, H4C3, H4C4, H4C5, H4C6, H4C8, H4C9, HASPIN, HAT1, HBP1, HCFC1, HDAC1, HDAC10, HDAC11, HDAC2, HDAC3, HDAC4, HDAC5, HDAC6, HDAC7, HDAC8, HDAC9, HELLS, HIC1, HIPK4, HIRA, HIRIP3, HJURP, HMBOX1, HMG20A, HMG20B, HMGA1, HMGA2, HMGB1, HMGB2, HMGN1, HMGN2, HMGN3, HMGN4, HMGN5, HMGXB4, HNRNPA2B1, HNRNPC, HNRNPU, HP1BP3, HPF1, HSF1, HUWE1, ICE2, IFI16, IGF2, IKZF1, INCENP, ING1, ING2, ING3, ING5, INO80, INO80B, INO80C, INO80E, IPO8, ITGB3BP, IWS1, JADE1, JADE2, JADE3, JARID2, JMJD1C, JMJD6, KANSL1, KANSL2, KANSL3, KAT14, KAT2A, KAT2B, KAT5, KAT6A, KAT6B, KAT7, KAT8, KCNQ1, KDM1A, KDM1B, KDM2A, KDM2B, KDM3A, KDM3B, KDM4A, KDM4B, KDM4C, KDM4D, KDM4E, KDM5A, KDM5B, KDM5C, KDM5D, KDM6A, KDM6B, KDM7A, KDM8, KIF18A, KIF22, KIF2B, KIF2C, KLF2, KMT2A, KMT2B, KMT2C, KMT2D, KMT2E, KMT5A, KMT5B, KMT5C, KNL1, KNSTRN, KNTC1, L3MBTL1, L3MBTL2, L3MBTL3, L3MBTL4, LAS1L, LBR, LEMD2, LEO1, LIMD1, LIN28A, LIN28B, LMNA, LMNB1, LRWD1, M1AP, MACROH2A1, MACROH2A2, MAD1L1, MAD2L1, MAD2L2, MAEL, MAP2K1, MAPRE1, MAU2, MAX, MBD1, MBD2, MBD3, MBD3L1, MBD3L2, MBD3L3, MBD3L4, MBD3L5, MBD4, MBD5, MBD6, MBTD1, MCM10, MCM2, MCM3, MCM4, MCM5, MCM6, MCM7, MCM8, MCM9, MCRS1, MEAF6, MECP2, MED1, MED12, MED24, MED25, MEIKIN, MEIOB, MEN1, METTL3, MGA, MGMT, MIER1, MIS12, MIS18A, MIS18BP1, MKI67, MLH1, MLH3, MNAT1, MORC1, MORF4L1, MORF4L2, MOV10, MPG, MPHOSPH8, MRE11, MRGBP, MRPL44, MSL1, MSL2, MSL3, MTA1, MTA2, MTA3, MTBP, MTF2, MTRR, MUTYH, MYBBP1A, MYC, MYCN, MYO1C, NAA50, NAA60, NAP1L1, NAP1L2, NAP1L3, NAP1L4, NAP1L5, NASP, NCAPD2, NCAPD3, NCAPG, NCAPG2, NCAPH, NCAPH2, NCBP1, NCOA1, NCOA2, NCOA3, NCOA5, NCOA6, NCOR1, NCOR2, NDC1, NDC80, NDE1, NDEL1, NEIL1, NEIL2, NEK2, NFKB1, NFRKB, NGDN, NIPBL, NKAP, NMNAT1, NOAZFP, NOC2L, NOC3L, NPM1, NPM2, NPM3, NR0B1, NR3C1, NRDE2, NRIP1, NSD1, NSD2, NSD3, NSL1, NTHL1, NUCLEOLIN, NUDCD2, NUF2, NUP107, NUP133, NUP153, NUP155, NUP160, NUP188, NUP205, NUP210, NUP214, NUP35, NUP37, NUP42, NUP43, NUP50, NUP54, NUP58, NUP62, NUP85, NUP88, NUP93, NUP98, NUPR1, NUPR2, OGG1, OGT, OIP5, ORC1, ORC2, ORC3, ORC4, ORC5, ORC6, OTUB1, PABPC1L, PADI1, PADI2, PADI3, PADI4, PAFAH1B1, PAGR1, PARG, PARP1, PARP10, PARP12, PARP14, PARP15, PARP2, PARP3, PARP4, PARP9, PARPBP, PAWR, PAXIP1, PBRM1, PCGF1, PCGF2, PCGF3, PCGF5, PCGF6, PCLAF, PCNA, PDS5A, PDS5B, PELI1, PELP1, PHC1, PHC2, PHC3, PHF1, PHF12, PHF13, PHF19, PHF2, PHF20, PHF21A, PHF21B, PHF6, PHF8, PIH1D1, PINX1, PIWIL2, PIWIL4, PKN1, PLAC8, PLK2, PMF1, PML, POGZ, POLD1, POLE, POLE3, POLE4, POLG, POLQ, POLR1A, POLR1B, POLR1C, POLR1D, POLR1E, POLR1F, POLR1G, POLR1H, POLR2A, POLR2B, POLR2C, POLR2D, POLR2E, POLR2F, POLR2G, POLR2H, POLR2I, POLR2K, POLR2L, POU5F1, PPARGC1A, PPHLN1, PPM1D, PPP1CC, PPP1R10, PPP1R12A, PPP2CA, PPP2CB, PPP2R1A, PPP2R5A, PPP2R5C, PPP3CA, PRDM12, PRDM13, PRDM14, PRDM4, PRDM6, PRDM7, PRDM9, PRIMPOL, PRKRA, PRMT1, PRMT2, PRMT3, PRMT5, PRMT6, PRMT7, PRMT8, PRP4K, PTBP3, PTTG1, PUM1, PUM2, PYGO2, RAD21, RAD21L1, RAD50, RAD51, RAD52, RAE1, RAG1, RAG2, RAN, RANBP2, RANGAP1, RASSF2, RB1, RBBP4, RBBP5, RBBP7, RBM3, RBM4, RBPJ, RCBTB1, RCC1, RCC2, RCOR1, REC8, RELA, REST, RIF1, RING1, RIOX1, RLIM, RNF168, RNF169, RNF2, RNF20, RNF4, RNF40, RNF8, RPA2, RRP8, RSF1, RSL1D1, RTF1, RUVBL1, RUVBL2, RYBP, SAFB, SAP130, SAP18, SAP30, SAP30BP, SAP30L, SATB1, SATB2, SCMH1, SCML2, SEH1L, SENP1, SENP2, SENP3, SENP6, SEPTIN6, SEPTIN7, SET, SETD1A, SETD1B, SETD2, SETD3, SETD6, SETD7, SETDB1, SETDB2, SETMAR, SETSIP, SF3B1, SFMBT1, SFPQ, SFR1, SGF29, SGO1, SGO2, SHPRH, SIN3A, SIN3B, SINHCAF, SIRT1, SIRT2, SIRT3, SIRT4, SIRT5, SIRT6, SIRT7, SKA1, SKA2, SKA3, SKIC8, SLC50A1, SLF2, SLX4, SMAD1, SMAD2, SMAD3, SMAD6, SMARCA1, SMARCA2, SMARCA4, SMARCA5, SMARCAD1, SMARCB1, SMARCC1, SMARCC2, SMARCD1, SMARCD2, SMARCD3, SMARCE1, SMC1A, SMC1B, SMC2, SMC3, SMC4, SMC5, SMC6, SMCHD1, SMUG1, SMYD1, SMYD2, SMYD3, SNAI1, SNIP1, SNW1, SOX1, SOX10, SOX11, SOX12, SOX13, SOX14, SOX15, SOX17, SOX18, SOX2, SOX21, SOX3, SOX30, SOX4, SOX5, SOX6, SOX7, SOX8, SOX9, SPAG5, SPC24, SPC25, SPDL1, SPI1, SPOUT1, SPRTN, SPTY2D1, SRCAP, SRPK1, SRRT, SRY, SS18, SS18L1, SSRP1, STAG1, STAG2, STAG3, STAT3, SUDS3, SUGT1, SUMO1, SUMO2, SUMO3, SUPT16H, SUPT5H, SUPT6H, SUV39H1, SUV39H2, SUZ12, SWI5, SYCP1, SYCP2L, SYCP3, TAF1, TAF1A, TAF1B, TAF1C, TAF1D, TAF4, TAF6, TAF7, TAF9, TARBP2, TARDBP, TASOR, TBL1X, TBL1XR1, TBP, TCF7L2, TCOF1, TDG, TDRD1, TDRD12, TDRD3, TDRD5, TDRD9, TDRKH, TERT, TET1, TET2, TET3, TEX10, TEX14, TFAP2C, TFPT, TGFB1, TICRR, TIMELESS, TIPARP, TIPIN, TLK1, TMPO, TNP1, TNRC18, TNRC6A, TNRC6B, TNRC6C, TOP1, TOP1MT, TOP2A, TOP2B, TOX3, TOX4, TP53, TP53BP1, TP73, TPR, TRAPPC12, TRIM24, TRIM27, TRIM28, TRIM37, TRIM71, TRIP12, TRRAP, TSN, TSNAX, TSPY3, TSPY4, TSPY8, TSPYL1, TSPYL2, TSPYL4, TSPYL5, TSPYL6, TTC5, TTF1, TTK, TUT4, UBE2B, UBE2I, UBE2T, UBN1, UBR2, UBTF, UCHL5, UHRF1, UHRF2, UIMC1, UNG, UPF1, USP16, USP21, USP22, USP3, USP49, USP51, UTY, UVRAG, VRK1, WAC, WAPL, WBP2, WDR46, WDR5, WDR5B, WDR82, WRN, WTIP, XPO1, XPO5, YY1, YY2, ZBTB1, ZC3H10, ZC3H12A, ZC3H7A, ZC3H7B, ZFP36, ZFP57, ZNF207, ZNF276, ZNF304, ZNF335, ZNF451, ZNF618, ZNHIT1, ZW10, ZWILCH, ZWINT

Column: NIHMS2052741-supplement-3.xlsx-Table_2_Previous_data-Gene
Genes (28): ATR, BRCA1, ERCC6, FAAP24, FANCM, HDAC9, HIRA, HMBOX1, HNRNPA2B1, KDM2A, LRWD1, PARG, PML, POLD1, POLE, RAD51, RAD52, RBBP4, RNF168, RNF8, SETDB1, SLX4, SMC5, SMC6, SS18, SUV39H1, TRIM28, WRN

Column: NIHMS2052741-supplement-4.xlsx-Table_3_sgRNA_sequences-Gene
Genes (1063): AAAS, ABRAXAS1, ACTB, ACTL6A, ACTL6B, ACTR5, ACTR6, ACTR8, ADAR, AEBP2, AGO1, AGO2, AGO3, AGO4, AHCTF1, AICDA, AJUBA, AKAP8L, ALKBH1, ALKBH2, ALKBH3, ANAPC16, ANKRD2, ANP32B, ANP32E, APC, APOBEC1, APOBEC2, APOBEC3A, APOBEC3C, APOBEC3D, APOBEC3F, APOBEC3G, APOBEC3H, APTX, AR, ARID1A, ARID1B, ARID2, ARID3C, ARID4A, ARID4B, ASCC2, ASF1A, ASF1B, ASH2L, ASXL1, ASXL2, ASXL3, ASZ1, ATAD2, ATAD2B, ATF7IP, ATM, ATR, ATRX, AURKA, AURKB, AURKC, AUTS2, BABAM1, BACC1, BAHCC1, BAHD1, BANF1, BANP, BAP1, BAZ1A, BAZ1B, BAZ2A, BAZ2B, BBX, BCDIN3D, BCOR, BCORL1, BECN1, BEND3, BICRA, BICRAL, BIRC5, BMI1, BMP4, BOD1, BOD1L1, BOD1L2, BPTF, BRCA1, BRCC3, BRD1, BRD2, BRD3, BRD4, BRD7, BRD8, BRD9, BRMS1, BRMS1L, BRPF1, BRPF3, BUB1, BUB1B, BUB3, CARM1, CBX1, CBX2, CBX3, CBX4, CBX5, CBX6, CBX7, CBX8, CCNB1, CCNH, CCNT1, CDC20, CDC45, CDC73, CDCA5, CDCA8, CDK1, CDK7, CDK9, CDT1, CDYL, CECR2, CELF1, CENPA, CENPB, CENPC, CENPE, CENPF, CENPH, CENPI, CENPK, CENPL, CENPM, CENPN, CENPO, CENPP, CENPQ, CENPS, CENPT, CENPU, CENPV, CENPW, CENPX, CHAF1A, CHAF1B, CHAMP1, CHD1, CHD1L, CHD2, CHD3, CHD4, CHD5, CHD6, CHD7, CHD8, CHD9, CHEK1, CHRAC1, CHTOP, CIC, CITED1, CITED2, CKAP5, CLASP1, CLASP2, CLIP1, CLOCK, CLP1, CNOT1, CNOT12, CNOT6, CNOT7, CNOT8, COPRS, CREBBP, CREBZF, CSNK1A1, CSNK2A1, CTBP1, CTBP2, CTCF, CTCFL, CTNNB1, CTR9, CXXC1, DAXX, DCTN1, DCTN2, DCTN3, DCTN4, DCTN5, DCTN6, DDB1, DDB2, DDX21, DDX23, DDX39A, DDX5, DEK, DGCR8, DHX9, DICER1, DIRAS3, DMAP1, DND1, DNMT1, DNMT3A, DNMT3B, DNMT3L, DNTTIP1, DOT1L, DPF1, DPF2, DPF3, DPY30, DROSHA, DSCC1, DSN1, DTX3L, DYDC1, DYDC2, DYNC1I1, DYNC1LI1, DYNC1LI2, DYNLL1, DYNLT3, E2F6, EED, EGFR, EHMT1, EHMT2, EIF1, EIF4G1, EIF6, ELAVL1, ELK4, ELL, ELOF1, ELP3, ELP4, EMD, EME1, EMSY, EP300, EP400, EPC1, EPC2, EPOP, ERCC2, ERCC3, ERCC6, ERCC6L, ESCO1, ESCO2, ESR1, EXO1, EXOSC10, EZH1, EZH2, FAAP100, FAAP20, FAAP24, FAM111A, FANCA, FANCB, FANCC, FANCE, FANCF, FANCG, FANCL, FANCM, FBH1, FBL, FBXO28, FBXW11, FMR1, FOS, FXR1, GATAD2A, GATAD2B, GIGYF2, GLMN, GMNC, GNL3, GPATCH11, GPX1, GSK3A, GSK3B, GTF2H1, GTF2H3, GTF2H4, GTF2H5, H1-0, H1-1, H1-10, H1-2, H1-3, H1-4, H1-5, H1-6, H1-7, H1-8, H2AB1, H2AB2, H2AB3, H2AC1, H2AC11, H2AC12, H2AC14, H2AC15, H2AC16, H2AC17, H2AC20, H2AC21, H2AC25, H2AC4, H2AC6, H2AC7, H2AC8, H2AJ, H2AP, H2AX, H2AZ1, H2AZ2, H2BW1, H2BW2, H3-3A, H3-3B, H3-5, H3C1, H3C10, H3C11, H3C12, H3C2, H3C3, H3C4, H3C6, H3C7, H3C8, H4C1, H4C13, H4C16, H4C2, H4C3, H4C4, H4C5, H4C6, H4C8, H4C9, HASPIN, HAT1, HBP1, HCFC1, HDAC1, HDAC10, HDAC11, HDAC2, HDAC3, HDAC4, HDAC5, HDAC6, HDAC7, HDAC8, HDAC9, HELLS, HIC1, HIPK4, HIRA, HIRIP3, HJURP, HMBOX1, HMG20A, HMG20B, HMGA1, HMGA2, HMGB1, HMGB2, HMGN1, HMGN2, HMGN3, HMGN4, HMGN5, HMGXB4, HNRNPA2B1, HNRNPC, HNRNPU, HP1BP3, HPF1, HSF1, HUWE1, ICE2, IFI16, IGF2, IKZF1, INCENP, ING1, ING2, ING3, ING5, INO80, INO80B, INO80C, INO80E, IPO8, ITGB3BP, IWS1, JADE1, JADE2, JADE3, JARID2, JMJD1C, JMJD6, KANSL1, KANSL2, KANSL3, KAT14, KAT2A, KAT2B, KAT5, KAT6A, KAT6B, KAT7, KAT8, KCNQ1, KDM1A, KDM1B, KDM2A, KDM2B, KDM3A, KDM3B, KDM4A, KDM4B, KDM4C, KDM4D, KDM4E, KDM5A, KDM5B, KDM5C, KDM5D, KDM6A, KDM6B, KDM7A, KDM8, KIF18A, KIF22, KIF2B, KIF2C, KLF2, KMT2A, KMT2B, KMT2C, KMT2D, KMT2E, KMT5A, KMT5B, KMT5C, KNL1, KNSTRN, KNTC1, L3MBTL1, L3MBTL2, L3MBTL3, L3MBTL4, LAS1L, LBR, LEMD2, LEO1, LIMD1, LIN28A, LIN28B, LMNA, LMNB1, LRWD1, M1AP, MACROH2A1, MACROH2A2, MAD1L1, MAD2L1, MAD2L2, MAEL, MAP2K1, MAPRE1, MAU2, MAX, MBD1, MBD2, MBD3, MBD3L1, MBD3L2, MBD3L3, MBD3L4, MBD3L5, MBD4, MBD5, MBD6, MBTD1, MCM10, MCM2, MCM3, MCM4, MCM5, MCM6, MCM7, MCM8, MCM9, MCRS1, MEAF6, MECP2, MED1, MED12, MED24, MED25, MEIKIN, MEIOB, MEN1, METTL3, MGA, MGMT, MIER1, MIS12, MIS18A, MIS18BP1, MKI67, MLH1, MLH3, MNAT1, MORC1, MORF4L1, MORF4L2, MOV10, MPG, MPHOSPH8, MRE11, MRGBP, MRPL44, MSL1, MSL2, MSL3, MTA1, MTA2, MTA3, MTBP, MTF2, MTRR, MUTYH, MYBBP1A, MYC, MYCN, MYO1C, NAA50, NAA60, NAP1L1, NAP1L2, NAP1L3, NAP1L4, NAP1L5, NASP, NCAPD2, NCAPD3, NCAPG, NCAPG2, NCAPH, NCAPH2, NCBP1, NCOA1, NCOA2, NCOA3, NCOA5, NCOA6, NCOR1, NCOR2, NDC1, NDC80, NDE1, NDEL1, NEIL1, NEIL2, NEK2, NFKB1, NFRKB, NGDN, NIPBL, NKAP, NMNAT1, NOAZFP, NOC2L, NOC3L, NPM1, NPM2, NPM3, NR0B1, NR3C1, NRDE2, NRIP1, NSD1, NSD2, NSD3, NSL1, NTHL1, NUCLEOLIN, NUDCD2, NUF2, NUP107, NUP133, NUP153, NUP155, NUP160, NUP188, NUP205, NUP210, NUP214, NUP35, NUP37, NUP42, NUP43, NUP50, NUP54, NUP58, NUP62, NUP85, NUP88, NUP93, NUP98, NUPR1, NUPR2, OGG1, OGT, OIP5, ORC1, ORC2, ORC3, ORC4, ORC5, ORC6, OTUB1, PABPC1L, PADI1, PADI2, PADI3, PADI4, PAFAH1B1, PAGR1, PARG, PARP1, PARP10, PARP12, PARP14, PARP15, PARP2, PARP3, PARP4, PARP9, PARPBP, PAWR, PAXIP1, PBRM1, PCGF1, PCGF2, PCGF3, PCGF5, PCGF6, PCLAF, PCNA, PDS5A, PDS5B, PELI1, PELP1, PHC1, PHC2, PHC3, PHF1, PHF12, PHF13, PHF19, PHF2, PHF20, PHF21A, PHF21B, PHF6, PHF8, PIH1D1, PINX1, PIWIL2, PIWIL4, PKN1, PLAC8, PLK1, PLK2, PMF1, PML, POGZ, POLD1, POLE, POLE3, POLE4, POLG, POLQ, POLR1A, POLR1B, POLR1C, POLR1D, POLR1E, POLR1F, POLR1G, POLR1H, POLR2A, POLR2B, POLR2C, POLR2D, POLR2E, POLR2F, POLR2G, POLR2H, POLR2I, POLR2K, POLR2L, POU5F1, PPARGC1A, PPHLN1, PPM1D, PPP1CC, PPP1R10, PPP1R12A, PPP2CA, PPP2CB, PPP2R1A, PPP2R5A, PPP2R5C, PPP3CA, PRDM12, PRDM13, PRDM14, PRDM4, PRDM6, PRDM7, PRDM9, PRIMPOL, PRKRA, PRMT1, PRMT2, PRMT3, PRMT5, PRMT6, PRMT7, PRMT8, PRP4K, PTBP3, PTTG1, PUM1, PUM2, PYGO2, RAD21, RAD21L1, RAD50, RAD51, RAD52, RAE1, RAG1, RAG2, RAN, RANBP2, RANGAP1, RASSF2, RB1, RBBP4, RBBP5, RBBP7, RBM3, RBM4, RBPJ, RCBTB1, RCC1, RCC2, RCOR1, REC8, RELA, REST, RIF1, RING1, RIOX1, RLIM, RNF168, RNF169, RNF2, RNF20, RNF4, RNF40, RNF8, RPA2, RRP8, RSF1, RSL1D1, RTF1, RUVBL1, RUVBL2, RYBP, SAFB, SAP130, SAP18, SAP30, SAP30BP, SAP30L, SATB1, SATB2, SCMH1, SCML2, SEH1L, SENP1, SENP2, SENP3, SENP6, SEPTIN6, SEPTIN7, SET, SETD1A, SETD1B, SETD2, SETD3, SETD6, SETD7, SETDB1, SETDB2, SETMAR, SETSIP, SF3B1, SFMBT1, SFPQ, SFR1, SGF29, SGO1, SGO2, SHPRH, SIN3A, SIN3B, SINHCAF, SIRT1, SIRT2, SIRT3, SIRT4, SIRT5, SIRT6, SIRT7, SKA1, SKA2, SKA3, SKIC8, SLC50A1, SLF2, SLX4, SMAD1, SMAD2, SMAD3, SMAD6, SMARCA1, SMARCA2, SMARCA4, SMARCA5, SMARCAD1, SMARCB1, SMARCC1, SMARCC2, SMARCD1, SMARCD2, SMARCD3, SMARCE1, SMC1A, SMC1B, SMC2, SMC3, SMC4, SMC5, SMC6, SMCHD1, SMUG1, SMYD1, SMYD2, SMYD3, SNAI1, SNIP1, SNW1, SOX1, SOX10, SOX11, SOX12, SOX13, SOX14, SOX15, SOX17, SOX18, SOX2, SOX21, SOX3, SOX30, SOX4, SOX5, SOX6, SOX7, SOX8, SOX9, SPAG5, SPC24, SPC25, SPDL1, SPI1, SPOUT1, SPRTN, SPTY2D1, SRCAP, SRPK1, SRRT, SRY, SS18, SS18L1, SSRP1, STAG1, STAG2, STAG3, STAT3, SUDS3, SUGT1, SUMO1, SUMO2, SUMO3, SUPT16H, SUPT5H, SUPT6H, SUV39H1, SUV39H2, SUZ12, SWI5, SYCP1, SYCP2L, SYCP3, TAF1, TAF1A, TAF1B, TAF1C, TAF1D, TAF4, TAF6, TAF7, TAF9, TARBP2, TARDBP, TASOR, TBL1X, TBL1XR1, TBP, TCF7L2, TCOF1, TDG, TDRD1, TDRD12, TDRD3, TDRD5, TDRD9, TDRKH, TERT, TET1, TET2, TET3, TEX10, TEX14, TFAP2C, TFPT, TGFB1, TICRR, TIMELESS, TIPARP, TIPIN, TLK1, TMPO, TNP1, TNRC18, TNRC6A, TNRC6B, TNRC6C, TOP1, TOP1MT, TOP2A, TOP2B, TOX3, TOX4, TP53, TP53BP1, TP73, TPR, TRAPPC12, TRIM24, TRIM27, TRIM28, TRIM37, TRIM71, TRIP12, TRRAP, TSN, TSNAX, TSPY3, TSPY4, TSPY8, TSPYL1, TSPYL2, TSPYL4, TSPYL5, TSPYL6, TTC5, TTF1, TTK, TUT4, UBE2B, UBE2I, UBE2T, UBN1, UBR2, UBTF, UCHL5, UHRF1, UHRF2, UIMC1, UNG, UPF1, USP16, USP21, USP22, USP3, USP49, USP51, UTY, UVRAG, VRK1, WAC, WAPL, WBP2, WDR46, WDR5, WDR5B, WDR82, WRN, WTIP, XPO1, XPO5, YY1, YY2, ZBTB1, ZC3H10, ZC3H12A, ZC3H7A, ZC3H7B, ZFP36, ZFP57, ZNF207, ZNF276, ZNF304, ZNF335, ZNF451, ZNF618, ZNHIT1, ZW10, ZWILCH, ZWINT
